Paper: PMC7693579
Gene lists read by software from the paper's tables and supplementary files (Rummagene). Names were converted to human gene symbols, whatever the organism studied; row order is not kept.

Column: genes-11-01280.nxml--Ensembl_ID
Caption: tissues, we found nine genes with transcriptome-wide significant associations (p-value < 2.00 × 10−6) (**Table 4**)  Genes identified from the association analysis of the predicted expression levelsENSG00000163472ENSG00000198715ENSG00000099977ENSG00000240972ENSG00000218537ENSG00000099984ENSG00000036672ENSG00000099974ENSG00000133433
Genes (8): DDT, DDTL, GLMP, GSTT2, GSTT2B, MIF, TMEM79, USP2
